Paper: PMC13586357
Gene lists read by software from the paper's tables and supplementary files (Rummagene). Names were converted to human gene symbols, whatever the organism studied; row order is not kept.

Column: 41467_2026_76830_MOESM4_ESM.xlsx-Fig_6g-Unnamed_0
Genes (7): TIMP1, HMOX1, PDSS2, AHCY, KIF20A, IL6, EGR1
